Source: Rummagene, which extracts columns of genes from supplementary tables. Genes are given as human symbols even where the study used another organism, and not in the table's order.

Genes (6): APOE, H4C1, HFE, LZTS1, NDC80, SOX1
Column: 41467_2024_Article_49998.nxml-Table_2-Nearest_TSS

Paper: PMC11237142
